Source: Rummagene, which extracts columns of genes from supplementary tables. Genes are given as human symbols even where the study used another organism, and not in the table's order.

Genes (7): INHBA, SPTBN1, CXCL12, COL11A1, BGN, FN1, CAV1
Column: medi-104-e44142.nxml-Table_2-Unnamed_2

Paper: PMC12401218
